Paper: PMC4685579
Source: Rummagene, which extracts columns of genes from supplementary tables. Genes are given as human symbols even where the study used another organism, and not in the table's order.

Column: rstb20150040supp1.xlsx-Neurogenesis-Name
Caption: Supplementary Table 1
Genes (102): SP4, NOTCH2, WNT3, RFX3, NEUROD4, MXD1, AHR, PSEN1, ELAVL2, RBM39, ELAVL4, RTF1, TCF15, THOC2, BDP1, OTX1, PKNOX1, ZIC2, NFYB, SMARCA5, F3, LHX8, CELF2, SHOX, HIF1A, FGF2, SUPT16H, KLF8, ARNT, KLF13, GSC, DLX1, LMX1A, POU4F2, LHX1, HNF4A, ZIC3, GRHL1, BTF3L4, ZNF436, PHTF2, WNT1, ARX, FGF1, PITX1, SRF, RBM45, PBX2, GLI3, MNT, TFCP2L1, USF2, MEOX2, ZNF69, PRDM4, TCF3, RBM28, PTF1A, AATF, HMGB3, JUN, CERS6, VENTX, KLF11, ELAVL3, SUFU, GNPTAB, NACA, GTF3A, RBMS3, ELAVL1, SBNO1, TCF25, MITF, TBX18, ZIC1, DNER, VSX2, NFX1, NR2F1, PUM2, TDRD1, ETS1, TCEA1, EED, MAX, KAT2B, KLF3, PABPC1, DMTF1, ZNF845, NEUROD1, WNT16, DMRTA2, FEZ2, ERCC3, MEIS1, NR2C2, SREBF2, E2F2, HES2, TBX2

Column: rstb20150040supp1.xlsx-Neurotransmission-Old_Names
Caption: Supplementary Table 1
Genes (41): CCKAR, CAMK1D, ADRB1, CAMK2A, GRM2, DCLK3, NPY4R, GAD2, QRFPR, NPY2R, GOSR2, ADRA2B, CASR, GRM7, PRLHR, GRM8, DCLK2, GRM3, HCRTR2, NPFFR1, ADRB3, CAMKK2, HTR1A, GPRC6A, CXCR3, GALR2, GRM5, GRM1, GRM6, ADORA2A, NPY1R, GRM4, ADORA2B, GABRB2, HTR4, MC1R, P2RY6, NPFFR2, MTNR1A, ADRB2, HRH2

Column: rstb20150040supp1.xlsx-NG_selected-Name
Caption: Supplementary Table 1
Genes (7): KLF11, LMX1A, SHOX, ETS1, GLI3, DLX1, ZNF436
